Paper: PMC8316325
Gene lists read by software from the paper's tables and supplementary files (Rummagene). Names were converted to human gene symbols, whatever the organism studied; row order is not kept.

Column: v1.xml-Table_3-Gene
Genes (6): RICTOR, MLST8, PRKAA1, PDPK1, RPS6KB2, STRADA

Column: v1.xml-Table_5-Genes
Genes (5): FXYD1, CREB3L3, PIK3CG, NPY1R, IKBKG
